Gene lists read by software from the paper's tables and supplementary files (Rummagene). Names were converted to human gene symbols, whatever the organism studied; row order is not kept.

Genes (9): GASK1B, TLR4, BLOC1S6, PRKAR1A, CDKN1A, PGRMC1, VCAN, DNAJB6, CD36
Column: v1.xml-Table_5-Gene

Genes (11): CXCR4, EREG, NR4A2, SOCS3, HBEGF, PTGS2, PDE4B, LDLR, HSPA1A, AREG, THBD
Column: v1.xml-Table_6-Gene

Genes (10): EGR2, TNF, CDC42EP3, PDZK1IP1, CTTN, CD36, PF4V1, HDAC9, CXCL5, PDK4
Column: v1.xml-Table_7-Gene

Paper: PMC4101903
